Paper: PMC12836183
Source: Rummagene, which extracts columns of genes from supplementary tables. Genes are given as human symbols even where the study used another organism, and not in the table's order.

Column: wjgo-18-1-113553.nxml-Table_3-Target_genes
Genes (26): ADAM28 PTEN RBPMS SATB1 STK40 CDKN2B KRIT1 ITGA2 CHL1 NLK TGFBI TROAP CHD9 FN1 FOXK1 SMAD7 PAK4 LASP1 COPB2 BIRC5 TP53BP2 CDCA3 SIRT6 TWIST1 MAPK1 HMGA2
